Source: Rummagene, which extracts columns of genes from supplementary tables. Genes are given as human symbols even where the study used another organism, and not in the table's order.

Genes (29): WDR4, NUDT11, NUDT4, EIF4A1, NCBP1, EIF4E, DCP2, METTL1, CYFIP1, NUDT4B, NUDT16, LARP1, SNUPN, NUDT3, NCBP2, NCBP2L, EIF4E1B, LSM1, EIF4E2, NCBP3, NUDT10, EIF4G3, AGO2, NSUN2, IFIT5, EIF3D, EIF4E3, GEMIN5, DCPS
Column: Table2.DOCX-0-Gene_symbol
Caption: Click here for additional data file

Paper: PMC9445240
